Paper: PMC5600396
Gene lists read by software from the paper's tables and supplementary files (Rummagene). Names were converted to human gene symbols, whatever the organism studied; row order is not kept.

Column: pntd.0005913.s001.xlsx-Feuil1-Unnamed_2
Caption: interferon (IFN) response or the cellular pattern recognition receptors (PRR) among other mechanisms [43] (**S1 Table**)  List of genes analyzed in the PCR array.(XLSX)  Click here for additional data file
Genes (84): AIM2, APOBEC3G, ATG5, AZI2, CARD9, CASP1, CASP10, CASP8, CCL3, CCL5, CD40, CD80, CD86, CHUK, CTSB, CTSL, CTSS, CXCL10, CXCL11, CXCL8, CXCL9, CYLD, DDX3X, DHX58, FADD, FOS, HSP90AA1, IFIH1, IFNA1, IFNA2, IFNAR1, IFNB1, IKBKB, IL12A, IL12B, IL15, IL18, IL1B, IL6, IRAK1, IRF3, IRF5, IRF7, ISG15, JUN, MAP2K1, MAP2K3, MAP3K1, MAP3K7, MAPK1, MAPK14, MAPK3, MAPK8, MAVS, MEFV, MX1, MYD88, NFKB1, NFKBIA, NLRP3, NOD2, OAS2, PIN1, PSTPIP1, PYCARD, PYDC1, RELA, RIGI, RIPK1, SPP1, STAT1, SUGT1, TBK1, TICAM1, TKFC, TLR3, TLR7, TLR8, TLR9, TNF, TRADD, TRAF3, TRAF6, TRIM25
